Source: Rummagene, which extracts columns of genes from supplementary tables. Genes are given as human symbols even where the study used another organism, and not in the table's order.

Genes (9): ITGA3, IRGM, ERBB2, GRID2, NCKAP1, CXCR4, BNIP3L, GABARAPL2, GABARAPL1
Column: fgene-12-720849.nxml--Gene
Caption: identified to relate to the OS. The coefficients of each gene were shown in **Table 2**  Multivariate Cox regression analysis of prognostic genesGABARAPL1GRID2CXCR4NCKAP1ITGA3GABARAPL2IRGMBNIP3LERBB2

Paper: PMC8573096
